Paper: PMC3229525
Gene lists read by software from the paper's tables and supplementary files (Rummagene). Names were converted to human gene symbols, whatever the organism studied; row order is not kept.

Column: pone.0028254.s001.xlsx-Sheet3-Quantitative_Real-Time_PCR_mRNA_expression; pone.0028254.s004.xls-Sheet1-Quantitative_Real-Time_PCR_mRNA_expression
Caption: in the RefSeq database. A full list of significantly altered genes is provided as **Table S1**  Human Gene 1.0 ST array mRNA expression. P-values and fold change of each annotated gene are mean values of five subjects from each patient group (FLG+/+, FLG+/− and FLG−/−) compared to a five subjects from the healthy control group (using the March 2006: UCSC hg18, NCBI Build 36).(XLSX)  Click here for additional data file
Genes (10): CD28, FLG, ITGA3, ITGAE, JAM2, LAMB3, PTK2B, STAT2, TLR2, WAS

Column: pone.0028254.s003.docx-0-Focal_adhesion
Caption: p-values<0.005 are indicated by **. Candidate genes mapped to each pathway are outlined in **Table S3**  Candidate genes mapped to altered pathways depending on FLG genotype. Each annotated gene with corresponding p-value and fold change depending on FLG genotype and corresponding cytoband. Cytobands with previously reported AD association marked with yellow.(DOCX)  Click here for additional data file
Genes (34): ACTN4, ATP2B4, CADM3, CD28, CD38, CLDN1, CLDN19, CLDN5, COL11A2, COL4A4, COL5A3, CTNNA1, CTNNB1, DIAPH1, GRIN2D, ICAM3, IL2, INSRR, ITGA2, ITGA3, ITGAD, ITGAE, ITGAX, JAM2, LAMB3, LCP2, MAP3K6, NCKAP1L, OCLN, PTK2B, VAV1, VAV2, WAS, WASL
